Paper: PMC12504472
Gene lists read by software from the paper's tables and supplementary files (Rummagene). Names were converted to human gene symbols, whatever the organism studied; row order is not kept.

Column: 41419_2025_7973_MOESM7_ESM.xlsx-DE_Proteins_Proteomics_Study-Gene_name
Genes (162): ACAT2, ACIN1, ACO1, APEX1, APOL2, APRT, ARF1, ARPC2, ARPC4, ASPH, ATP1B3, BAG3, BANF1, BCLAF1, BID, BIN1, BTF3L4, CAND1, CANX, CARS1, CASP3, CCDC124, CDV3, CEP170, CKAP5, CNP, COPS3, COPZ1, DAZAP1, DLD, DNAJC9, DTX3L, DUT, DYNC1I2, EDC4, EEA1, EHD4, EIF2AK2, EMD, ENO2, ETF1, F3, FABP5, G3BP1, GBP1, GLG1, GLO1, GRSF1, GSTO1, H1-4, HLA-C, HMGA1, HNRNPAB, HNRNPF, HNRNPH1, HSD17B12, HSPB1, IFI16, IFI35, IFIH1, IFIT1, IFIT2, IFIT3, INF2, ISG15, JPT2, KPNA2, KPNA4, LAP3, LMAN1, LRRC47, MACROH2A1, MAP2K1, MAP2K2, MAP7D1, MCM3, MCM4, MCM5, MCM6, MCM7, MKI67, MOGS, MSH2, MYH10, MYL12A, NAGK, NOP2, NUCKS1, NUP93, OAS3, OGFR, OXSR1, P4HA1, PABPN1, PARP14, PDCD5, PLSCR1, PNPT1, PPIF, PPP1CA, PRDX2, PRRC1, PSMB2, PSMB3, PSMD6, PSME1, PSME2, PXN, RAB7A, RANBP1, RBM14, RBM3, RBM39, RCC2, RIGI, RPL18A, RPL27A, RPS16, RPS9, RRM2, RSL1D1, SAMHD1, SEC24D, SEMA7A, SERPINE1, SF3A3, SGTA, SLFN5, SMARCC2, SMC2, SMC3, SMTN, SP100, SPARC, SPATS2L, SQOR, SQSTM1, SRRM2, SRSF9, STAT1, STAT2, STMN1, STT3A, TAP1, TFG, TGM2, TJP2, TMED7, TMEM43, TMSB4X, TOP2A, TPM1, TPR, TRIM25, TRMT112, TUBB6, UBAP2L, UBE2K, UBE2L6, VPS26A, WARS1, ZC3HAV1
